Source: Rummagene, which extracts columns of genes from supplementary tables. Genes are given as human symbols even where the study used another organism, and not in the table's order.

Genes (13): KLF4, PGR, PPARG, GAPDH, HOXA10, FOXM1, FOSL2, HOXA13, RFX2, CEBPA, ESRRB, PPARA, SOX6
Column: 13578_2025_1513_MOESM2_ESM.docx-8-Genes

Paper: PMC12750676
